Paper: PMC4162962 (part 5 of 6)
Gene lists read by software from the paper's tables and supplementary files (Rummagene). Names were converted to human gene symbols, whatever the organism studied; row order is not kept.

Column: 12864_2014_6433_MOESM15_ESM.xls-Bovine_vs_Mouse_Overlap_Genes-Unnamed_1
Genes (216): ALDH5A1 AMPD2 ANGEL1 ARFIP1 ARHGAP35 ARID1A ARID3B ARID4A ARID5B ARIH1 ASTL ATRX BARD1 BCORL1 BMPR1B BRCA2 BRI3 BTK CA14 CAMKK2 CCDC15 CCDC34 CDC42BPB CDC42SE1 CDH18 CDKL2 CENPE CEP164 CEP68 CERS5 CFAP53 CHERP CHIC1 CIRBP CLEC4G CLSPN CMYA5 CNTROB CPEB3 CTDSP2 CTDSPL CUEDC1 CWC22 DAAM1 DBX1 DDA1 DDB1 DENND1C DIAPH1 DOCK1 DZIP3 E2F2 EEA1 EFNA2 EIF4G3 ELN ERI2 ETV1 EYA1 FAM117A FAM117B FAM13C FAM171B FAM184A FBXO34 FGD4 FGD6 FNDC3B FOXN3 FOXO1 FPGS FSTL4 FTO GATAD2A GCC2 GOLGA2 GOPC GPAT4 GPATCH1 GRIP1 GTF2A1 GTPBP1 HACD4 HBEGF HDHD5 HEY1 HMG20A HMGXB4 HOXA7 IGF2BP3 IL1R1 ING3 INPP5A INPPL1 INSIG2 ISL1 ITSN2 KAT6B KBTBD4 KCNH1 KCTD13 KIF3A LEF1 LHX2 LPIN2 LRP1 LRP2BP LRRIQ4 LRRTM1 LYSMD4 MAB21L2 MAP3K20 MAPRE2 MED15 MED25 MEST MEX3A MID1 MIDN MTOR MTSS2 MTUS2 MVB12B NCOA1 NELFA NFKBIA NOS1AP NPAS3 NR3C1 NUP153 OBI1 PAK4 PAK5 PALM2AKAP2 PDE3B PHIP PIAS4 PLA2G12B PPEF2 PPME1 PPP1R12A PREX1 PRKD3 PRRC1 PSMD1 PTBP2 PTPRT PXN QSER1 RABGAP1L RAI14 RAPGEF6 RASA1 RB1 RBM26 RBM38 RBMS1 RERE REV3L RFX7 RIBC2 RNF180 RNF215 ROBO1 RPRD2 RRAGC SBF2 SCN8A SEMA3E SHISA5 SLC16A11 SLC25A13 SLC25A31 SLC3A2 SMC1B SMC6 SMG6 SNX13 SOX5 SPON1 SRPK2 STIM2 SYCP2 SYT11 TAF3 TAF4 TAOK2 TAOK3 TBC1D1 TBC1D31 TBCD TDRD5 TENT5C THUMPD2 TMEM117 TMEM131 TMOD2 TNRC6B TRIP11 TSPAN9 TULP4 UBL3 UPF1 USP13 USP31 USP7 VGLL4 VPS26C WASF3 WDSUB1 YWHAZ ZCCHC3 ZFR ZNF235 ZNF277 ZRANB3

Column: 12864_2014_6433_MOESM15_ESM.xls-Bovine_vs_Mouse_Overlap_Genes-Unnamed_2
Genes (410): ACADSB ACAP2 ACP6 ADAMTSL1 AFG3L2 AGAP1 AGK AHR AMER1 ANGEL2 ANKRD17 ANKRD49 AP3M1 AP3M2 APPL1 ARFGEF2 ARFGEF3 ARL6 ARMC2 ATG2B ATG4A ATG5 ATP10B ATP2C1 ATXN2 B3GALNT2 BAZ2B BCL2L11 BCL7B BLMH BNC1 BNC2 BOD1 BORCS5 BRIP1 BTBD9 C2CD3 CASD1 CCDC112 CCNG2 CCNL2 CCSER1 CD72 CDC25B CDCA2 CDK14 CDKL1 CDKN1B CEP55 CFAP97 CHD7 CHN2 CHST6 CIAPIN1 CLIC4 CLIP4 CLOCK CLPTM1L CMTM8 CNOT3 CNOT4 CNTLN CNTRL COBLL1 COX6B2 CPA1 CPAP CPEB1 CREB3L4 CREBBP CRHBP CRTC1 CRY1 CYP19A1 CYTH3 DAB1 DAB2IP DAG1 DCAF12 DCAF7 DCLRE1C DCTD DENND4A DEPDC1B DERL2 DHRS1 DHX35 DLGAP4 DMXL1 DMXL2 DNAH11 DNAJA4 DNAJC13 DNAL4 DPH6 DRC2 DSN1 DTWD2 DTX2 DYNC2LI1 DYNLL2 DYNLT2B EHD3 EIF1B ELAPOR2 EML4 EPB41 EPS15 ERN1 ESR2 EXOC2 EXT1 EXTL3 FAM149B1 FANK1 FBXL17 FBXO3 FBXO7 FBXO8 FIP1L1 FMNL2 FNDC3A FRMD3 FRMD5 FRY FYN GABRA3 GALNT1 GARRE1 GGCT GHDC GIGYF2 GJC1 GK GK2 GMEB1 GNA12 GNAQ GNB5 GNG12 GOLGA7 GPR158 GPR21 GSE1 GSK3A GSTM3 GTF2A2 HEATR5B HECA HELQ HERC3 HIF1A HIP1R HOMER1 HP1BP3 HSDL2 HSPA1L HYCC2 HYLS1 IBTK IFT74 IFT81 IGF1R IKZF2 IL1R2 INPP1 INTS12 INTS6 ITGA6 ITGA9 ITPR1 JKAMP KAT6A KAT7 KDR KIAA1328 KIAA1958 KIF23 KIF24 KIT KLF7 KLHDC1 KLHL8 KTN1 L3MBTL3 LMBR1 LNX1 LRCH1 LRCH3 LRRC8A LRRC8E LRRCC1 LYST MAGI2 MAGI3 MAN1C1 MAP4K2 MAPK10 MAPK3 MAPKBP1 MASTL MDM2 MED18 METTL14 MFF MINK1 MKS1 MLLT3 MND1 MON2 MOSPD2 MPHOSPH8 MRTFB MS4A1 MTUS1 MXD1 MYBL1 MYO16 MYOC NAV3 NCAPD3 NCAPH NDE1 NF1 NFXL1 NLRP5 NME7 NPNT NR6A1 NRCAM NSD3 NSUN3 NT5DC1 NUDT6 NUP54 NUP93 OFD1 OLFM4 PARN PAXIP1 PCDH9 PDP1 PDPK1 PELI2 PEX3 PHACTR3 PHC3 PHF14 PHF21A PHLDA2 PHYHIPL PIGP PIK3C2B PIK3R1 PIKFYVE PJA2 PLA2G4D PLCL2 PLEKHA8 PLEKHG1 PLEKHO1 PMS1 PNISR POLI POLK POLM POU2F1 PPP4R4 PRDM1 PRDM6 PRKAB2 PRKG1 PRPF6 PSIP1 PTPRM PUS7L RAB10 RAB8B RAD18 RALBP1 RASD2 RASGEF1B RASSF3 RBBP5 RBM7 RBPMS RCAN3 REV1 REXO1 RFC5 RFX3 RGS10 RGS2 RNF139 RNF144B RNF166 RNF17 RNF207 RORA RPS6KA3 RSBN1 RSU1 RUFY2 SACK1D SALL2 SATB1 SBDS SCAMP1 SCAPER SEC14L1 SEC16B SEC22C SEC24D SEPSECS SF3A1 SH3GLB1 SHOC2 SHPRH SIAH1 SKIC3 SLAIN2 SLBP SLC16A10 SLC25A17 SLC67A2 SLC7A1 SLCO3A1 SMAD2 SMARCAL1 SMURF2 SNRK SNRNP27 SNX25 SNX9 SOCS1 SOHLH2 SPATS2 SPRED2 SRBD1 SRGAP1 SSBP2 ST6GAL1 STK3 STRIP1 STX6 SWAP70 SYTL2 TADA1 TANC2 TBC1D10A TBC1D8B TBC1D9B TCF3 TDP1 TEK THRA THSD7A TIMELESS TLE6 TLR3 TMEM209 TMEM35B TMEM63B TMEM74 TOMM34 TOP1 TOX3 TP53BP1 TPMT TPPP3 TRAF3IP3 TRAM1 TRAM2 TRAPPC9 TRIM68 TRIO TSPAN13 TTC21B TTC39A TTC7A TTC9C TXNIP UBE2R2 UBE3B UBN2 UCHL3 ULK4 USF3 USP21 USP42 UXS1 VAV3 WDFY3 WDR70 WIPI1 WRN ZAR1 ZBTB22 ZBTB39 ZC3H18 ZDHHC13 ZFAND3 ZHX1 ZMAT4 ZNF236 ZNF260 ZNF280B ZNF318 ZNF385B ZNF569

Column: 12864_2014_6433_MOESM15_ESM.xls-Bovine_vs_Mouse_Overlap_Genes-Unnamed_3
Genes (143): ABLIM3 ACO1 ADAR ALKBH5 ALX1 AMBRA1 AMN1 ANKRD13A ANO10 ANTXR2 ARID1B ASB8 B4GALT5 BAG4 BLZF1 CC2D1A CCDC91 CCDC92 CD164L2 CDK5 CHAC1 CHAMP1 CHIC2 CLTB CNST DCUN1D1 DEDD DENND1A DHX29 DLST DNAJC9 DOCK3 DPP10 ELK3 ELL ENTPD6 EPB41L4A ESRRG EXO1 FBXL14 FBXW8 FHIT FIGLA FLOT1 GBX2 GJA4 GKAP1 GLIS3 GPR137 GPR84 GRINA H2BC18 HAS2 HVCN1 ITGA10 JAZF1 KCMF1 KCNH5 KRT25 LCP2 LHX8 LIN37 LPXN MACO1 MAP2K4 MCTP2 MECP2 MEGF9 MEPCE METTL8 MYO5B MYOZ3 NDEL1 NEIL2 NHLRC2 NOBOX NOTO NR1D1 NUSAP1 OLFML1 OSBP2 PACS1 PADI6 PATL2 PATZ1 PCCA PDE3A PDE6D PGS1 PHF8 PLAG1 PLK1 PLRG1 PPM1M PPOX PSME3IP1 PTPRJ PTPRS RAB21 RAB32 RARA RAVER2 RHBDD1 RHBDF1 RIOK1 RMDN3 RNF25 SEC22A SELPLG SH3GL2 SLC26A9 SLC35B4 SLC5A2 SMARCA2 SNAP91 SPAST SPATA24 SPRY1 SSC4D SVOPL SYT16 TDRD1 TMCC2 TMTC4 TPI1 TRIM3 TSPAN33 TTF2 TTK UBE2G1 UPRT USP30 VEZF1 WDR41 YBX2 YWHAG ZFP69 ZFTRAF1 ZNF18 ZNF2 ZNF226 ZNF362 ZNF398

Column: 12864_2014_6433_MOESM15_ESM.xls-Bovine_vs_Mouse_Overlap_Genes-Unnamed_4
Genes (245): ABCB6 ABCC5 ACAD9 ACIN1 ACTG1 AGTRAP ALDOA AMDHD2 ANXA2 AP2S1 AP3S2 AP4S1 ARFIP2 ARHGEF16 ARMC6 ARPC3 ARPC4 ARVCF ATOX1 ATP5IF1 ATP5ME ATP5PF ATP6V0A4 ATP9B ATXN10 AUP1 BLOC1S1 BORCS8 BSG CAPNS1 CAPZB CARM1 CARS2 CCDC9 CCND3 CDC123 CDC42EP4 CDC42EP5 CDK11B CHCHD10 CHCHD3 CHPF CLIC1 CLIC3 CLN3 CLN8 CNDP2 COG7 COMMD9 COPE COPS6 CORO1C CPSF1 CRTAP CSRP2 CST3 CTSA CTSD CTTN CYP2S1 DCAF15 DCTN5 DELE1 DGAT1 DOLPP1 DTD1 DYNC1H1 EHD1 EIF3I EIPR1 ELOF1 EXOSC4 FARSA FASN FBLIM1 FHIP2B GAK GET3 GGA2 GMPPB GON4L GPX1 GRB7 GRTP1 GUCA1A GUK1 HEXA HINT1 HINT2 HK1 HMG20B HSP90AB1 IDH3G IFI30 IGFLR1 ISYNA1 ITPR3 JUP KLC4 KLHL17 KRT18 KRT8 LAMP1 LGALS1 LGALS3 LRP10 LRP2 LRPAP1 LSM4 LTA4H LYPLA2 MACROD1 MAN2B1 MANBAL MAP1LC3A MAPK7 MCM5 MIIP MMP23B MMS19 MPPE1 MPV17L2 MRAS MTX1 MUL1 MVD NACC1 NAGA NDUFA3 NDUFB7 NDUFV1 NEDD8 NME6 NOMO2 NPC2 NR1H2 NUBP2 NXT1 OGDH OPLAH OSBPL7 OVCA2 P2RX4 PAFAH1B3 PARK7 PCCB PDGFA PDGFRA PDXK PEPD PERP PI4KA PICK1 PIEZO1 PIN1 PKN1 PLD3 PLEKHF1 PNPLA6 POLD1 POMP PPP1R13L PPP1R14A PPP5C PRKCZ PRPF8 PSMB4 PSMB7 PSMD4 PSMG4 PTGR1 RAB4B RAB5C RABAC1 RAD9A RBKS RDH13 RGL2 RHOC RHOV RNASEH2A ROGDI RPS2 SARS2 SBNO2 SCAMP2 SCARB2 SCP2 SDF4 SF1 SFN SH3BGRL3 SHARPIN SLC12A4 SLC1A1 SLC25A39 SLC29A1 SLC37A1 SLC39A7 SLC66A2 SMTN SPINT1 SPINT2 SPSB1 SRRT ST14 STARD10 STEAP3 STIP1 STK16 STRADA STUB1 STX8 SYN1 TAF10 TCIRG1 TKFC TLN1 TMBIM4 TMEM144 TMEM192 TMEM62 TMEM86A TREX1 TRIM28 TRIM7 TSTD1 UBALD1 UBL4A UCHL5 UPK3A UROD VDAC2 VPS25 VPS41 VPS4A WASHC3 WDR4 XRCC6 YIF1A YIF1B YIPF2 ZFAND2B ZNF593 ZYX

Column: 12864_2014_6433_MOESM15_ESM.xls-Bovine_vs_Mouse_Overlap_Genes-Unnamed_5
Genes (176): AARS2 ACAD8 ACADVL ACOT7 ACP5 ADRM1 AGRN ALAD ALG8 ANAPC13 ANAPC5 ANKS3 ANP32A APBB3 APOA1 ARAF ARHGAP9 ARHGEF4 ASB6 ASCC1 ASL ATP5MC1 ATP6V0B ATP6V0C B3GLCT BEND7 CA4 CA5B CALR CCDC93 CD63 CDC42EP1 CDK5RAP3 CIAO1 CIDEA COG2 COL4A1 COQ9 CORO1B COX4I1 CRYBG2 DBNL DCAF4 DCTN1 DDX41 DFFB DGKZ DHCR7 DNAJB2 DNAJC24 DPM2 DPP3 E4F1 ELMO3 ENOPH1 ERGIC3 ERI3 FAM234A FASTK FKBP4 FLNA G6PC3 GALK1 GCN1 GFUS HADHA HIP1 HS1BP3 HSF2 HUWE1 IER2 IFRD2 IGSF9 INPP5K INTS1 INVS IPO4 ITM2C JARID2 JMJD7 KDM4B KLHDC10 LARGE2 LCAT LCTL LEMD2 LENG8 LMAN2 MAP2K2 MAPK13 MDN1 MIB2 MPP3 MRPL33 MTCH2 MTG1 MUTYH MYL6 NAGK NAT9 NAXD NECTIN2 NENF NFYC NUCB1 NUDT1 OSGEP PCNX3 PCYT2 PEF1 PFDN1 PGLS PIGS PINK1 PLBD2 PLOD3 PPIF PSAP PSMG3 PTMS PUF60 QTRT1 RAB11FIP3 RAB29 RAB3IL1 RAB8A RAD54B RBCK1 REEP1 RFC2 RPTOR RUNDC3A S100A10 SCAMP4 SEC24C SIGLEC10 SIK3 SLC11A2 SLC28A3 SLC35B1 SLC38A10 SLC39A4 SLC43A3 SLC5A11 SMPD2 SMYD2 SNX8 STX3 STX4 STXBP2 SYNGR1 TAF1C TBX20 TCF25 TEX10 THTPA TIMM44 TMEM125 TMEM214 TMEM45B TMEM86B TNS3 TOP3B TRPV5 TYRO3 UBR4 UCK1 URM1 VARS1 VPS11 VPS13C VPS33A WDR59 XPNPEP1 ZDHHC4 ZNF12

Column: 12864_2014_6433_MOESM15_ESM.xls-Bovine_vs_Mouse_Overlap_Genes-Unnamed_6
Genes (155): ADNP ADPRS AKAP8 ARPC1A ASCC2 ATP5F1C ATP5PB ATP6V1D ATXN7L3 BAG1 BZW2 C1QBP CCT4 CCT8 CDAN1 CENPM CHMP4B CLK4 CLTA COLGALT1 COPS3 CRLF3 CYB561D2 CYTH2 DHDDS DHX16 DLL3 DMAC2 DNAJC5 DPM1 ECE2 EDF1 EEF1G EIF3H EIF4B ELOB EXOSC6 F11R FADD FCF1 FOLR1 GABARAP GADD45GIP1 GK5 GLA GM2A GNL3L GPX4 GRB2 GSPT1 GTF2H4 GTF2H5 HARS1 HDAC1 HDAC6 HMGB1 HNRNPH1 HNRNPM HSPA8 IMP4 INTS5 IVNS1ABP JUND KRI1 LIG3 MED8 MIX23 MRPL41 MRPS15 NAP1L1 NARS1 NFATC2IP NOP2 NOP53 NUCLEOLIN OLA1 OTULIN PAICS PARP1 PDAP1 PDZD11 PHB2 PIP4K2C POLR1D POLR3E POLR3F POP1 PPIA PPID PPIL1 PRDX5 PRELID1 PRP4K PTPA RANBP1 RBM47 RBM8A RBMX RINT1 RPA2 RPL18 RPL19 RPL21 RPL24 RPL26 RPL35 RPL36A RPL38 RPL4 RPL7A RPL8 RPS15A RPS23 RPS25 RPS3A RPSA RUVBL1 RWDD1 SDR39U1 SERBP1 SERF2 SFPQ SIKE1 SIRAL1 SLC27A1 SLC35B2 SLC39A14 SMARCE1 SMG5 SNX5 STX16 TBL3 TBX3 TLCD1 TMEM11 TMEM41A TNPO2 TOMM20 TPM3 TPT1 TSC2 TSEN54 TUBGCP3 U2AF1 UBXN1 UIMC1 UMPS UQCRFS1 USP4 UTP6 WDR77 WEE1 YBX1 YIPF1 ZNF777

Column: 12864_2014_6433_MOESM15_ESM.xls-Bovine_vs_Mouse_Overlap_Genes-Unnamed_7
Genes (268): AIMP1 ALG3 ANTKMT AP3D1 ARAP1 ATP13A1 ATP5F1A ATP5F1B ATP5F1D ATP5MC3 ATP5MF ATP5MG ATP5PO ATP6V0D1 ATP6V0E1 ATP6V1E1 AURKAIP1 BCAS2 BOK BOP1 BTF3 CARS1 CCDC124 CCT2 CCT5 CFL1 CIAO2A CISD1 CLTC CNPY2 COMMD4 COPS5 COPZ1 COX19 COX5A COX5B COX6B1 COX7A2 COXFA4 CSTB CYB5R1 CYC1 DALRD3 DCAF11 DCTN2 DCXR DDOST DDX1 DFFA DMAP1 DNPEP DPM3 DTYMK DYNLRB1 E2F6 EEF1D EEF2 EFHD2 EGLN2 EIF2B3 EIF2B4 EIF3D EIF3F EIF3K ELP3 EPHX1 EPN1 ERH ETFB EXOC3 FABP3 FAM32A FANCI FASTKD4 FAU FDXR FEN1 FIS1 FKBP2 FTH1 FUS GJB3 GLB1L GLOD4 GLRX3 GOT1 GPATCH11 GPI GRK2 HSPE1 IDH1 ILK INTS11 ISCU ITGA5 KRTCAP2 LOXL2 LSM3 MACROH2A1 MAF1 MANF MDH2 MECR MESD MFGE8 MRPL11 MRPL14 MRPL17 MRPL23 MRPL27 MRPL30 MRPL51 MRPL54 MRPS14 MRPS21 MRPS28 NAA38 NAPG NCDN NCLN NDUFA12 NDUFA13 NDUFA2 NDUFA5 NDUFA7 NDUFB10 NDUFB2 NDUFB8 NDUFC1 NDUFC2 NDUFS2 NDUFS3 NDUFS5 NDUFS7 NDUFS8 NDUFV3 NFX1 NLE1 NME1 NOL6 NOP14 NR2C2AP NSFL1C NUDT3 OSTC PCMT1 PCSK7 PDLIM7 PES1 PGD PHF5A PHPT1 PKP2 PLPP2 POLDIP2 POLE PPP1CA PREB PRMT7 PSMA7 PSMB3 PSMB5 PSMB6 PSMC1 PSMC3 PSMD2 PSMD8 PSME1 RABEPK RABGGTA RACK1 RBPJ RCN3 REC8 RECQL4 RFNG RNASE1 RNASEK RPL10A RPL11 RPL13A RPL14 RPL18A RPL22 RPL27 RPL27A RPL28 RPL3 RPL30 RPL32 RPL37A RPL9 RPLP0 RPLP1 RPN2 RPS11 RPS12 RPS13 RPS14 RPS15 RPS16 RPS18 RPS24 RPS29 RPS3 RPS4Y1 RPS5 RPS7 RPS9 SDHAF2 SDHB SEC11A SF3B2 SF3B6 SHROOM3 SLC25A3 SLC29A3 SLC2A8 SLC66A1 SLC8B1 SNRPA SNRPC SNRPD2 SNX2 SNX3 SPC24 SRM SRP68 SSR1 SSR4 SSU72 SUCLG1 SUPT6H SYNGR2 TBC1D17 TECR TEX261 TFIP11 TIMM10 TIMM13 TMED1 TMEM147 TMEM208 TRAP1 TRAPPC2L TRIM27 TRMT2A TUBA1B TXN2 UBA52 UBAP2 UBE2F UBE2L3 UBE2M UFC1 UFD1 UQCRC1 UQCRQ USE1 USP39 USP5 VCP WDR83OS XAB2 YKT6 YWHAQ ZBTB48 ZFYVE27

Column: 12864_2014_6433_MOESM8_ESM.xls-DEG_2-_vs_4-cells-Unnamed_1
Caption: also wide-spread similarities in the expression profiles between the 2- and 4-cell embryos, the **8**  Additional file 8: Table S8: Differentially expressed genes between the 2- and 4-cell embryos. Spreadsheet 1: all differentially expressed genes; Spreadsheet 2: genes down-regulated; Spreadsheet 3: genes up-regulated; Spreadsheet 4: GO analysis output of down-regulated genes; Spreadsheet 5: GO analysis output of up-regulated genes. (XLS 80 KB)
Genes (59): AAAS ARL13A ATP5PB BCL2L10 CALR CCDC107 CCDC149 CCNC CDV3 CEP290 CHL1 CHPT1 CYTH2 DLGAP1 DND1 EFNA1 FBF1 FER1L5 FHL2 FRY GALNT11 GJD2 GOLT1A GPN1 GRAMD2B HEATR1 HTATIP2 ITGA10 ITGA2 KANSL2 KCTD12 KIF23 LRRC70 MAP7D2 MR1 MSL2 NOCT NOMO2 NUP153 OAZ1 OXSR1 PAN2 PDE8A PIP4K2B PLAGL1 PLCD4 PRDM2 PRP4K PTPRD RHBDF1 SH3BP4 SHISA2 SLC16A11 SYNE1 TMEM167B TSEN34 UHRF2 VPS26B ZMAT4

Column: 12864_2014_6433_MOESM8_ESM.xls-Down-regulated-Unnamed_1
Genes (22): ATP5PB BCL2L10 CCNC CDV3 EFNA1 GALNT11 GPN1 HTATIP2 KCTD12 LRRC70 MAP7D2 NOCT OAZ1 OXSR1 PAN2 PLAGL1 PRP4K SHISA2 SYNE1 TMEM167B TSEN34 UHRF2

Column: 12864_2014_6433_MOESM8_ESM.xls-Up-Regulated-Unnamed_1
Genes (37): AAAS ARL13A CALR CCDC107 CCDC149 CEP290 CHL1 CHPT1 CYTH2 DLGAP1 DND1 FBF1 FER1L5 FHL2 FRY GJD2 GOLT1A GRAMD2B HEATR1 ITGA10 ITGA2 KANSL2 KIF23 MR1 MSL2 NOMO2 NUP153 PDE8A PIP4K2B PLCD4 PRDM2 PTPRD RHBDF1 SH3BP4 SLC16A11 VPS26B ZMAT4

Column: 12864_2014_6433_MOESM8_ESM.xls-Up_GO-Unnamed_6
Genes (6): CALR CHPT1 DND1 FHL2 KIF23 NUP153

Column: 12864_2014_6433_MOESM13_ESM.xls-Sheet1-Table_S12_Stage-specific_enriched_genes_in_bovine_oocytes_and_pre-implantation_embryos
Caption: of 119 genes were enriched only in the matured oocytes (Figure 2B, Additional file **13**)  Additional file 13: Table S12: Stage-specific/enriched genes in bovine oocytes and pre-implantation embryos. (XLS 43 KB)
Genes (80): ACCSL ADD3 AGMAT AKIP1 AKTIP ANKS1B AP4M1 ASAP1 ATF6 BMAL1 CACNA2D1 CD99L2 CDKN2A CENPE CEP170 CHRNA5 CKS1B COQ2 CSNK2A1 DOCK1 DSCAML1 EFEMP1 EIF5B EPSTI1 ESF1 ESRRA F3 FAM163A FAM81B FBXO21 FBXO33 GPAT4 GRIP1 GRM8 H1-8 HBEGF KIF20B KLHL25 MCF2 MFAP1 MGST2 MKRN2 MOGAT1 MORN4 MYH3 NADK NCOA5 NKX3-1 ODC1 PAQR7 PPFIA1 PRKACA PSMD9 RAE1 RAP2C RIC3 RPIA SEMA4D SERINC5 SESN2 SETDB1 SIPA1L2 SLC25A26 SLC35D1 SLC35E3 SLC7A2 SON STAT3 TCTN1 TMEM181 TOR1A TRNT1 TSPAN5 TXNDC11 UBIAD1 UNC5D VRK2 ZNF177 ZNF621 ZNF830

Column: 12864_2014_6433_MOESM13_ESM.xls-Sheet1-Unnamed_1
Genes (197): ABHD12 ACIN1 ACTB ADCK5 ADRM1 AGRN AGTRAP ALDH1L2 ANGPT2 ANXA11 ANXA3 ANXA6 ANXA8L1 APOA1 ARL2BP ARVCF ASAP1 ASRGL1 ATP1A1 ATP5IF1 ATP6AP1 ATP6V0A4 ATP6V1G3 AUP1 B3GNT3 BEST1 BIN1 BRSK1 BSG CA4 CALML5 CALR CAPG CARNS1 CCL26 CD63 CD9 CDC20 CLDN3 CLIC1 CLN8 CMBL CNN2 COMT CORO1C COTL1 CREG2 CRIPTO CRYBG2 CTSD CTSH CYB5R3 CYP2S1 DAPK1 DBNL DCAF4 DENND2D DHDH DHTKD1 DLGAP5 DNMT3A DPEP1 DSC2 DSP DUSP6 DUT ENO1 EPHX2 EPPK1 ERBB3 FADS3 FASN FBLIM1 FBLN2 FXYD4 GANAB GATA2 GATA3 GDPD5 GPX1 GRHL1 GRTP1 GSTP1 HAUS5 HEBP2 HKDC1 HNF4A HPCA HSD17B11 HSD3B1 HTRA2 IFI30 KAT8 KRR1 KRT18 KRT19 KRT8 LAMP1 LARGE1 LARGE2 LGALS1 LMAN2 LMO1 LRP2 MBP MCOLN2 MFAP5 MGLL MICALL2 MNMIP1 MPV17L2 MTA2 MTHFD2 MTHFR MTMR11 MYL12B MYL6 NAGA NELFCD NHERF1 NUCKS1 NUDT1 NUP214 P2RX4 PACC1 PAK1 PALLD PBXIP1 PCYT2 PDIA3 PDLIM4 PDXK PHKG1 PKM PLAC8 PLCB3 PLIN3 PLLP POMGNT1 PRDX1 PRDX6 PRKCG PRPH PRRC2B PRSS8 PTGR1 PTGS2 PTPRF PTTG1IP RAB11FIP3 RAB25 RIMKLB S100A14 S100A16 SACK1H SCARB2 SCP2 SDC1 SELENOP SERAC1 SFN SH3BGRL2 SLC11A2 SLC12A9 SLC13A4 SLC37A1 SLC44A2 SLC6A20 SLC7A4 SLC7A5 SLC9A3 SLCO2B1 SMS SPINT1 SPINT2 SREBF2 STMN1 SUSD2 SZT2 TAF10 TCAF2 TFAP2A TIMP1 TJP3 TLE3 TMEM125 TMEM144 TMEM175 TMEM63A TMEM86A TRANK1 TRPV5 UPP1 VDAC2 VEGFB VGLL1 ZNF532

Column: 12864_2014_6433_MOESM13_ESM.xls-Sheet1-Unnamed_2
Genes (265): ABL1 AKAP11 ALG13 ANO4 ARHGEF28 ASPHD1 ATF2 ATP10D ATP1B1 ATXN7L1 AUTS2 BCCIP BEND4 BICC1 BMPR1A BMPR1B BOC BRCA2 BTG4 CACHD1 CAPRIN2 CARMIL1 CCDC18 CCDC34 CCL25 CCNH CCNQ CCNYL1 CDK17 CDO1 CEP120 CEP85L CFAP44 CGGBP1 CHL1 CMYA5 CNEP1R1 CNNM2 COG6 COQ6 CPEB1 CPEB4 CRLS1 CSGALNACT2 CSNK1G3 CYB5A CYBRD1 DAZL DBX1 DCAF1 DCLRE1A DDX25 DIAPH2 DNAI7 DNAJC16 DNMT1 DPP8 DYNC1I2 DYNC1LI1 EIF4E1B ELK3 ENTPD5 ENTR1 EPB41L4B ESCO2 EXT1 EXTL2 EYA1 FAM110B FAM117B FAM13C FAM149A FAM169A FBXL4 FBXL5 FBXO30 FBXO34 FBXO43 FBXW11 FBXW7 FER FKBP5 FKBP6 FNBP1L FOXJ3 FOXO3 FRZB G3BP2 GCLC GDF9 GFPT1 GOPC GPC4 GPR137B GREB1L HACD4 HAS2 HBP1 HELQ HERPUD2 HEY1 HEY2 HMGCS1 IGF2BP3 ILDR1 INSIG1 IRAG2 IRF8 ITSN2 KATNAL1 KCNA5 KCTD3 KIF3C KLHL8 LCMT2 LEF1 LNPEP LNX2 LRIG3 LRRC8B LRRC8C LTBP1 MAEL MAPRE2 MEST MLF1 MNS1 MPHOSPH9 MSX1 MTF2 MTMR3 NAA35 NBR1 NEDD4L NEMP1 NETO2 NHSL1 NKIRAS2 NLK NLRP9 NMD3 NOTCH2 NPNT NR3C2 NRDC NUBP1 OPA1 ORC5 OSBPL1A PAIP1 PALB2 PARP12 PAXIP1 PCGF5 PEX5L PGM2L1 PHTF2 PHYHIPL PKLR PLEKHA3 PLEKHB2 PLEKHF2 PLEKHG1 PNLDC1 PPARGC1A PPFIBP1 PRICKLE1 PRKACB PTAR1 PTPRG PTRHD1 PVRIG QSER1 RAB1A RAB27B RAB30 RAB3C RABGAP1 RAD17 RAI14 RALA RASA1 RB1 RBL2 RCAN3 REL RFX5 RFX7 RGS16 RIMS2 RIOK3 RIT1 RNF148 RNF38 RRAGD RTKN2 S100PBP SAMD8 SERP1 SESN3 SGMS2 SHCBP1 SLC25A13 SLC25A21 SLC25A31 SLC30A9 SLC75A1 SNX16 SNX25 SORT1 SOX30 SPG21 SRPK1 SSH2 SSX2IP STMP1 SYTL2 TACC3 TADA2B TASOR TBL1XR1 TCP1 TDRD7 TET2 TEX9 TFB1M TMCC3 TMED8 TMEM131L TMEM163 TMEM233 TMTC2 TNFRSF10A TOP2B TRAT1 TSC22D2 TSPAN7 TUBE1 TUFT1 UBAP1 UHRF1 UNC119 USP28 USP31 USP46 VPS8 WASF3 WDR20 WDR76 WDSUB1 WLS XKRX ZBTB38 ZBTB43 ZC2HC1A ZFYVE1 ZNF215 ZNF280D ZNF652 ZNF706 ZNF750 ZNRF2 ZP2 ZRANB3 ZSCAN26

Column: 12864_2014_6433_MOESM13_ESM.xls-Sheet1-Unnamed_3
Genes (102): ALYREF APEX1 AQP11 ATP5F1A ATP5F1B ATP5F1E ATP6V1E1 CAPRIN1 CCNL1 CCT4 CCT6A CEBPD CIAO2A COPS5 COX5A COX7A2 CSNK1A1 CWC25 DDOST DHX9 EIF2S2 EIF3H EMC6 FBXO42 FBXW12 GATA6 GLIPR2 GNL3L GPCPD1 GTF2H1 H2AZ1 HMGCR HNRNPK HSPA8 HSPA9 IDH3B KDM5B MIX23 MRPL24 MTHFD1L NAP1L1 NME1 NONO PGAM1 PHF5A POLR1F PPIL1 PPM1K PRDM14 PSMA7 PTGES3 RACK1 RAN RBM47 RPL10A RPL17 RPL18 RPL22L1 RPL23 RPL34 RPL36A RPL5 RPL9 RPLP1 RPN2 RPS11 RPS13 RPS16 RPS23 RPS24 RPS29 RPS3A RPS6 RWDD1 SCO1 SF3B3 SFPQ SLC25A3 SLC2A3 SLC31A1 SNX1 SPARC SRSF1 SRSF5 SSR4 STARD7 TFAM TFAP2C TFDP2 TKT TMEM126A TMEM170A TPM3 TXN2 UQCRC2 USP12 VCP YY1 ZBTB35 ZNF266 ZNF79 ZNRF1

Column: 12864_2014_6433_MOESM4_ESM.xls-DEG_4-_vs_8-cells-Unnamed_1
Caption: much, the actual genes expressed during early development are dramatically different. A total of 2,8**4**  Additional file 4: Table S4: Differentially expressed genes between the 4- and 8-cell embryos. Spreadsheet 1: all differentially expressed genes; Spreadsheet 2: genes down-regulated; Spreadsheet 3: genes up-regulated; Spreadsheet 4: GO analysis output of down-regulated genes; Spreadsheet 5: GO analysis output of up-regulated genes. (XLS 728 KB)
Genes (1568): AARS1 AARSD1 ABCD4 ABCG5 ABHD1 ABHD10 ABL1 ABLIM1 ABRAXAS2 ACADS ACADSB ACAT1 ACAT2 ACCSL ACOT8 ACY1 ADAM19 ADAMTS18 ADCY3 ADD3 AFAP1L2 AFG2A AGK AGMAT AGPAT5 AHCYL1 AIMP1 AKAP11 AKAP8 AKIP1 AKIRIN1 AKT1S1 ALG13 ALYREF AMFR AMIGO2 AMPD3 AMT ANGEL2 ANGPTL1 ANKFY1 ANKRD17 ANKRD46 ANKRD54 ANKS1B ANO4 ANO5 ANP32A AOAH AP1AR APC2 APEX1 APH1B APOB APPBP2 AQP11 ARF4 ARFGAP3 ARFGEF3 ARGFX ARHGAP29 ARHGEF28 ARID4A ARL13A ARL15 ARL6 ARMC2 ASAP1 ASAP2 ASH2L ASPHD1 ASPM ASRGL1 ASTL ATAD3A ATF3 ATF4 ATF6 ATG4D ATOH7 ATOSB ATP10D ATP1B1 ATP1B3 ATP23 ATP5F1A ATP5F1B ATP5F1E ATP5MC1 ATP5MC2 ATP5MF ATP5MG ATP6V1A ATP6V1C2 ATP6V1D ATP6V1E1 ATXN7L1 ATXN7L3 ATXN7L3B AURKAIP1 AUTS2 B3GAT2 B3GNT2 BABAM1 BAD BAG5 BCCIP BCKDHA BCO2 BEND4 BICC1 BICDL2 BLOC1S2 BLVRB BMP6 BMPR1A BMPR1B BOC BOLA1 BPGM BRCA2 BRD2 BRD3 BSG BTBD10 BTBD9 BTG1 BTG4 BTN2A1 BZW1 BZW2 CACHD1 CAD CAMK2D CAMK2N2 CAMKK2 CAMTA1 CAND2 CAP1 CAPRIN1 CAPRIN2 CARMIL1 CASP3 CBFB CBLB CBLL1 CBR4 CCDC146 CCDC18 CCDC30 CCDC34 CCDC50 CCDC59 CCDC66 CCDC68 CCDC78 CCDC88A CCL25 CCN2 CCNC CCNE1 CCNH CCNL1 CCNL2 CCNQ CCNYL1 CCSER2 CCT3 CCT4 CCT6A CD99L2 CDC25B CDC37 CDC6 CDH1 CDH23 CDH3 CDK17 CDK2AP2 CDK9 CDKAL1 CDO1 CEBPD CECR2 CENPF CENPH CENPU CEP120 CEP170 CEP55 CEP57L1 CEP85L CEP95 CEPT1 CERS2 CETN3 CFAP44 CFAP97 CFB CGGBP1 CHD1L CHD2 CHL1 CHPT1 CHRNA5 CHSY1 CIAO2A CIP2A CKMT1B CKS1B CLCN2 CLDN6 CLDND1 CLGN CLIC3 CLIC4 CLK1 CLTA CMIP CMYA5 CNEP1R1 CNNM2 CNOT6L CNOT9 CNTNAP2 COA8 COBLL1 COG6 COLEC12 COMMD1 COPG2 COPS5 COQ6 CORO2A COTL1 COX20 COX4I1 COX5A COX6B1 COX7A2 COX8A COXFA4 CPAP CPEB1 CPEB4 CPNE2 CPOX CPSF4 CRLS1 CRYZ CSF1R CSGALNACT2 CSNK1A1 CSNK1G3 CSPP1 CSRP2 CTBP1 CTH CTSH CUL2 CUTA CWC25 CYB561D1 CYB5A CYBRD1 CYC1 CYFIP1 CYP27B1 CYTH1 CYTH2 DAAM1 DAB1 DAP3 DAPP1 DAZAP2 DAZL DBF4 DBX1 DCAF1 DCAF12 DCLK2 DCLRE1A DCLRE1C DCUN1D5 DDB2 DDOST DDX18 DDX25 DDX27 DDX39B DDX47 DDX55 DEK DENND1B DENND3 DERL1 DESI2 DHPS DHRS11 DHX9 DIABLO DIAPH2 DICER1 DIMT1 DLX6 DMAC2 DMAC2L DMXL2 DNAAF2 DNAH11 DNAI2 DNAI7 DNAJC16 DNAJC2 DNAJC6 DND1 DNMT1 DOCK1 DPH6 DPP8 DPPA2 DPYSL2 DRC7 DROSHA DSCAML1 DTNB DUOXA2 DUSP1 DYNC1I2 DYNC1LI1 DYNLL2 DYRK1A EBF1 ECHDC2 EEF1A1 EEF1B2 EEF1D EEF1G EEF2 EEF2KMT EI24 EIF1AX EIF2B1 EIF2B5 EIF2S1 EIF2S2 EIF3A EIF3D EIF3F EIF3G EIF3H EIF3I EIF3K EIF3M EIF4E1B EIF4E2 EIF5 EIF5A EIF5B EIF6 ELAC2 ELAPOR1 ELF1 ELK3 ELK4 ELL ELL2 ELL3 ELOB ELOVL4 ELOVL6 EMC6 EMG1 EML5 ENPP1 ENTPD5 ENTR1 EPB41L2 EPB41L4B EPB41L5 EPS8 EPSTI1 ERCC1 ERCC3 ERCC8 ESCO2 ESD ESRRG ETFB ETFBKMT ETNPPL EVL EXOC3 EXOSC8 EXT1 EXT2 EXTL2 EYA1 EZR F11R FAF2 FAM107B FAM110B FAM111B FAM117B FAM13C FAM149A FAM149B1 FAM161A FAM163A FAM169A FAM204A FAM20B FAM78A FAM81B FANCI FANCL FANK1 FAU FBL FBN1 FBXL4 FBXL5 FBXO21 FBXO30 FBXO34 FBXO42 FBXO43 FBXO47 FBXW11 FBXW12 FBXW4 FBXW7 FER FGFR4 FGR FHL2 FKBP3 FKBP5 FKBP6 FKBP9 FNBP1L FNDC3B FOLR1 FOXE3 FOXJ3 FOXO1 FOXO3 FRY FRZB FSD1L G3BP1 G3BP2 GABARAPL1 GALK2 GALM GALNT13 GALT GARRE1 GART GAS1 GATA6 GBA1 GBA2 GCC1 GCLC GDF3 GDF9 GET4 GFI1 GFPT1 GGCX GJA4 GJC1 GLB1 GLB1L GLIPR1 GLIPR2 GLIS1 GLIS3 GLRA1 GLS2 GLT8D1 GLUL GM2A GMPR2 GMPS GNAI1 GNAT1 GNB5 GNG12 GNL3L GNMT GNPDA2 GNS GOLGA5 GOLGA7 GOLT1A GOLT1B GOPC GPAA1 GPATCH2 GPATCH4 GPC4 GPCPD1 GPD1L GPI GPKOW GPLD1 GPM6B GPN1 GPNMB GPR137B GPR151 GPR160 GPRC5C GRAMD1A GRB2 GREB1L GRHPR GRIP1 GRM8 GSR GTF2A1 GTF2A1L GTF2F2 GTF2H1 GTSF1 GZF1 H1-8 H2AZ1 H2BC21 H2BC5 H3-3A HACD4 HAS2 HAT1 HAUS6 HAX1 HBEGF HBP1 HCN2 HDAC1 HEATR1 HEATR5A HEATR5B HEBP1 HELQ HERC3 HERPUD2 HEXIM1 HEY1 HEY2 HIF1A HIPK3 HMBOX1 HMGCR HMGCS1 HMGN1 HMGXB4 HNRNPA1 HNRNPA1L2 HNRNPAB HNRNPH1 HNRNPK HOMEZ HOOK3 HSD17B11 HSD17B4 HSP90B1 HSPA8 HSPA9 HSPB1 HSPD1 HUWE1 HYCC2 IDH3B IDI1 IER2 IFT38 IFT74 IGF1R IGF2BP1 IGF2BP3 IGSF10 IL17D IL18 IL27 IL2RG ILDR1 IMP4 ING3 INPP1 INSC INSIG1 INSIG2 INTS8 IPO7 IRAG2 IRF3 IRF6 IRF8 ITGA2 ITM2B ITSN2 JRK JUP KALRN KARS1 KAT2B KAT5 KAT6A KAT6B KATNAL1 KATNAL2 KCNA5 KCTD1 KCTD19 KCTD20 KCTD3 KCTD9 KDM2A KDM4C KDM5B KDM6A KIAA1217 KIF18A KIF20A KIF20B KIF23 KIF3A KIF3C KIT KLF10 KLF17 KLF4 KLHL25 KLHL35 KLHL36 KLHL8 KMT2E KNG1 KPNA3 KRAS KRI1 KRR1 LACC1 LAMA5 LAMB1 LARP4 LCA5 LCLAT1 LCMT2 LDAF1 LDHA LEF1 LEO1 LGALS7 LHFPL3 LHX8 LIN7C LIX1 LMBRD1 LMBRD2 LNPEP LNX1 LNX2 LONP1 LPCAT3 LRATD2 LRCH3 LRFN4 LRIG3 LRP2BP LRP6 LRRC30 LRRC8B LRRC8C LRRC8E LSM11 LTBP1 LUC7L LYPD1 LYPLA1 LYSMD4 MAEL MAGED1 MAGI2 MAL2 MAMLD1 MANF MAP3K1 MAP3K12 MAP3K15 MAP6D1 MAP7D2 MAP7D3 MAPK1IP1L MAPK4 MAPRE2 MARCKS MARCKSL1 MARVELD1 MASP2 MASTL MAT2B MBTPS1 MCC MCF2 MCU MDM2 ME1 ME2 MEAF6 MED1 MELK MEST METAP1D METTL23 MFN2 MGAT4A MICAL2 MIX23 MKRN2 MLF1 MMAA MNS1 MOB3B MOG MOGAT1 MOSPD2 MPHOSPH9 MPI MPP7 MPZL2 MRPL11 MRPL16 MRPL17 MRPL21 MRPL22 MRPL24 MRPL55 MRPL9 MRPS14 MRPS15 MRPS17 MRPS18C MRPS33 MRS2 MRTO4 MS4A1 MS4A8 MSH6 MSI1 MSL1 MSX1 MTA2 MTAP MTF2 MTHFD1 MTHFD1L MTHFD2 MTMR3 MTMR7 MTSS1 MTX1 MYF5 MYH15 MYL6 MYLIP MYO19 MYO1B MYO5B MYOC NAA20 NAA30 NAA35 NAALAD2 NADK2 NANOG NANOS1 NAP1L1 NAV3 NBR1 NCBP1 NCK1 NCOA3 NDRG1 NDUFA13 NDUFA5 NDUFA6 NDUFA9 NDUFAF1 NDUFB10 NDUFB8 NDUFB9 NDUFS5 NDUFV1 NDUFV3 NEBL NEDD1 NEDD4L NEIL2 NEIL3 NEK6 NELFCD NELFE NEMF NEMP1 NETO2 NEXN NFATC3 NFS1 NFXL1 NFYA NGLY1 NGRN NHLRC2 NHP2 NHSL1 NHSL3 NIPA2 NKIRAS2 NLK NLRP1 NLRP12 NLRP8 NLRP9 NMD3 NME1 NME7 NMNAT1 NOA1 NOL11 NOL7 NOL9 NOLC1 NONO NOP16 NOP53 NOP56 NOP58 NOS3 NOSTRIN NOTCH2 NOTO NPAS3 NPC1 NPC2 NPNT NPTX2 NR2C2AP NR3C1 NR3C2 NR4A1 NRDC NRG3 NRSN1 NRXN1 NSFL1C NUBP1 NUDC NUDT11 NUDT2 NUDT6 NUP153 NUP210L NUP35 OCLN OGN OMA1 OOEP OOSP1 OPA1 OR4S1 ORC2 ORC5 ORMDL2 OSBPL1A OSTC OTUB1 OVOL2 P2RX1 PA2G4 PADI6 PAFAH1B1 PAIP1 PAK1IP1 PALB2 PALM2AKAP2 PANX1 PAPOLG PAQR7 PARD3 PARP12 PATJ PATL2 PAXIP1 PCGF5 PCMTD1 PCP2 PDE3A PDE6A PDE6C PDE8A PDE8B PDGFRA PDHA1 PDHB PDIA4 PDSS1 PDZD9 PDZK1 PEX10 PEX19 PEX2 PEX5L PFKFB4 PFN2 PGAM1 PGM2L1 PGPEP1L PGR PHACTR3 PHB1 PHC3 PHF21A PHF5A PHKA2 PHKG1 PHOSPHO1 PHTF2 PHYHIPL PHYKPL PIAS3 PIGW PIH1D1 PIK3R1 PILRA PIWIL3 PKLR PKNOX1 PLAC8 PLCH1 PLCL2 PLEKHA1 PLEKHA3 PLEKHB2 PLEKHF2 PLEKHG1 PLK4 PLPBP PLPP3 PNLDC1 PNP POFUT2 POLE4 POLI POLR1F POLR2B POLR2F POLR2K POLR3F POLR3GL POU5F1 PPARGC1A PPAT PPFIA1 PPFIBP1 PPIA PPIL1 PPIL3 PPM1K PPP1CA PPP1R12C PPP2R5D PPP4R4 PRDM13 PRDM14 PRDM2 PREB PRELID1 PRELID2 PRELID3A PRICKLE1 PRIMPOL PRKAA2 PRKACB PRKCG PRKCH PRNP PRPF18 PRPS2 PRRC1 PRRC2C PSMA1 PSMA7 PSMB3 PSMB4 PSMB5 PSMB6 PSMB7 PSMC2 PSMC3 PSMC5 PSMD2 PSMD3 PSMD7 PSME1 PSPH PTAR1 PTGES3 PTPN3 PTPRD PTPRG PTPRJ PTRHD1 PUF60 PUM1 PUS3 PUS7 PUSL1 PVRIG QRSL1 QSER1 RAB1A RAB20 RAB21 RAB26 RAB27B RAB30 RAB34 RAB3C RAB6A RABEP1 RABGAP1 RABGAP1L RABGEF1 RACK1 RAD17 RAD18 RAD51C RAD54L RAD9A RAI14 RALA RALB RAN RANBP9 RANGAP1 RAP1A RAP2C RAPGEF4 RARS2 RASA1 RB1 RBBP6 RBFOX2 RBL2 RBM10 RBM14 RBM4 RBM46 RBM47 RBM6 RBMS1 RBMS2 RBMX RCAN3 RCSD1 RECQL REEP3 REEP5 REL RELL1 REST RETSAT REV1 RFC5 RFK RFX5 RFX7 RGS10 RGS16 RHOQ RIC3 RIIAD1 RIMS2 RIOK1 RIOK3 RIOX2 RIT1 RMND1 RND3 RNF144B RNF148 RNF168 RNF17 RNF181 RNF38 ROBO1 ROCK2 RP9 RPA2 RPAP1 RPGRIP1 RPL10 RPL10A RPL11 RPL13 RPL13A RPL14 RPL15 RPL17 RPL18 RPL18A RPL19 RPL22 RPL22L1 RPL23 RPL24 RPL26 RPL27 RPL27A RPL28 RPL29 RPL3 RPL30 RPL31 RPL32 RPL34 RPL35 RPL36 RPL36A RPL37 RPL37A RPL38 RPL4 RPL5 RPL6 RPL7L1 RPL8 RPL9 RPLP0 RPLP1 RPN1 RPN2 RPS10 RPS11 RPS12 RPS13 RPS14 RPS15 RPS15A RPS16 RPS17 RPS18 RPS19 RPS2 RPS20 RPS21 RPS23 RPS24 RPS26 RPS27 RPS27A RPS28 RPS29 RPS3 RPS3A RPS4X RPS5 RPS6 RPS7 RPS8 RPS9 RPSA RRAGD RRAS2 RSPH9 RSU1 RTKN2 RUBCNL RWDD1 RYK RYR3 S100PBP SACK1D SAMD8 SASH1 SAXO1 SBDS SCAF11 SCAF8 SCAMP3 SCFD1 SCN8A SCO1 SCRG1 SDC4 SDF2 SDHB SEC24C SELENOP SELENOS SENP2 SENP5 SEPHS1 SEPHS2 SEPSECS SERINC3 SERINC4 SERINC5 SERP1 SESN2 SESN3 SETD2 SF3B3 SF3B5 SFPQ SFXN1 SGK1 SGMS2 SHCBP1 SHISAL2B SHOX2 SIGMAR1 SIN3A SIPA1L2 SIRAL1 SIX1 SKP2 SLA2 SLC12A1 SLC16A11 SLC19A2 SLC23A1 SLC24A5 SLC25A13 SLC25A15 SLC25A16 SLC25A21 SLC25A3 SLC25A31 SLC25A37 SLC28A2 SLC2A3 SLC2A4 SLC30A2 SLC30A9 SLC31A1 SLC35D1 SLC35E1 SLC44A5 SLC47A1 SLC4A1AP SLC4A4 SLC5A10 SLC5A12 SLC5A6 SLC75A1 SLC7A2 SLC7A3 SLC7A6OS SLC8A1 SLC9A6 SLCO1A2 SMARCC2 SMARCD2 SMC1B SMC4 SNRK SNRNP200 SNRNP25 SNRPB SNRPD2 SNTA1 SNU13 SNX1 SNX14 SNX16 SNX17 SNX22 SNX25 SNX5 SNX9 SOHLH2 SORL1 SORT1 SOS1 SOX30 SPARC SPATA22 SPATA7 SPC24 SPG21 SPPL2B SPRYD7 SPTBN1 SRD5A1 SREK1IP1 SRGAP1 SRPK1 SRPX SRRM2 SRSF1 SRSF3 SRSF5 SSB SSBP1 SSH2 SSR2 SSR4 SSX2IP STAR STARD7 STARD9 STAT3 STK3 STK39 STMP1 STRIP1 STX18 SULT1C4 SUN5 SUPT16H SUPT4H1 SUPT7L SURF1 SUV39H2 SVIL SYCP3 SYN1 SYNE1 SYNJ2BP SYTL2 SYTL3 SYVN1 TACC3 TACSTD2 TADA1 TADA2B TAF11 TAF1D TAF5 TAF8 TAF9 TANK TAOK1 TASOR TASOR2 TAX1BP1 TAX1BP3 TBC1D4 TBCE TBCK TBL1XR1 TCF19 TCP1 TCTN1 TDRD1 TDRD7 TECTB TERF2IP TET2 TET3 TEX9 TFAM TFAP2B TFAP2C TFB1M TFDP2 TFRC TGFBI THOC1 THSD7A TIMM50 TIMP3 TIPARP TIPE1 TKT TLCD1 TLNRD1 TM6SF1 TM7SF3 TMA7 TMBIM6 TMCC3 TMCO6 TMED1 TMED2 TMED6 TMED8 TMEM126A TMEM131L TMEM140 TMEM150A TMEM170A TMEM178A TMEM179B TMEM196 TMEM233 TMEM50B TMOD2 TMSB10 TMTC2 TMTC4 TMUB2 TNFRSF10A TNFRSF13B TNPO3 TOMM20 TOP2B TOR2A TP53INP1 TP63 TPM3 TPM4 TPP2 TPT1 TRA2B TRAPPC9 TRAT1 TRIM37 TRIM59 TRIM6 TRIML2 TRMT10C TRNT1 TRO TSC22D2 TSPAN5 TSPAN7 TSTD2 TTC16 TTC19 TTC28 TTI2 TTK TTLL9 TUB TUBA1C TUBB2B TUBE1 TUFM TUFT1 TUT7 TXN2 TXNDC17 TXNDC5 TXNRD1 TYW3 U2AF1 UBA52 UBAP1 UBASH3B UBE2C UBE2L3 UBN1 UCK2 UFC1 UHRF1 UHRF2 UNC119 UNC13C UQCR10 UQCR11 UQCRC1 UQCRC2 USP12 USP13 USP25 USP28 USP31 USP36 USP46 USP6NL UTP11 UTP14A VAMP8 VANGL1 VCP VEZF1 VGLL4 VLDLR VMA22 VMP1 VPS26B VPS28 VPS8 VTI1B VWA5B2 WASF3 WASL WBP2 WDR19 WDR20 WDR24 WDR31 WDR38 WDR41 WDR43 WDR55 WDR6 WDR76 WDR77 WDR82 WDSUB1 WEE2 WHAMM WIF1 WLS WNK1 WNT5A WWTR1 XKRX XPC XPO4 XPO5 XPR1 YBX2 YIPF3 YPEL5 YTHDF2 YY1 ZAR1 ZBTB35 ZBTB38 ZBTB43 ZC2HC1A ZCCHC17 ZCCHC3 ZCWPW1 ZDHHC13 ZFAND2B ZFP36L1 ZFYVE1 ZIM2 ZMYM5 ZNF143 ZNF146 ZNF2 ZNF208 ZNF215 ZNF235 ZNF266 ZNF273 ZNF280D ZNF3 ZNF394 ZNF410 ZNF415 ZNF461 ZNF462 ZNF576 ZNF621 ZNF652 ZNF706 ZNF750 ZNF79 ZNRF1 ZNRF2 ZP2 ZP4 ZRANB3 ZSCAN26 ZSCAN29 ZSCAN31
